Gene lists read by software from the paper's tables and supplementary files (Rummagene). Names were converted to human gene symbols, whatever the organism studied; row order is not kept.

Genes (33): LAMC1 PRKAR1A VLDLR PRKCA ADAM15 ARHGAP5 PLAUR EGFR PRKACA PXN TLN1 RAC1 PTK2B ILK PTPRA PRKAR1B COL18A1 CD9 IGF1R SDC4 SRC PTK2 SDC2 EPS8 GIPC1 RPS6KB1 ERBB2 LAMB2 CD81 VEGFA YWHAZ ABI1 SPP1
Column: ott-9-2317.nxml--Official_gene_symbol
Caption: were indicated as predictive of prognosis in patients with NSCLC in TCGA cohort (P<0.05, **Table 4**)  Univariate and multivariate Cox proportional hazards analysis of integrin-related gene expression and overall survival for patients with NSCLCHRRAC1PLAURPRKACAPRKAR1APRKAR1BPTK2ERBB2ADAM15LAMB2ABI1PTPRAARHGAP5EPS8PRKCAILKSRCCD81YWHAZIGF1RSPP1PXNPTK2BLAMC1VLDLRRPS6KB1SDC2SDC4TLN1VEGFAEGFRCD9COL18A1GIPC1

Genes (34): ARHGAP5 PXN PRKACA COL18A1 PRKCA VLDLR ABI1 SDC4 RPS6KB1 RAC1 PLAUR PRKAR1B EGFR SRC LAMC1 VEGFA IGF1R EPS8 LAMB2 HR PRKAR1A GIPC1 PTK2B CD81 TLN1 PTK2 ADAM15 SDC2 PTPRA ILK ERBB2 YWHAZ SPP1 CD9
Column: ott-9-2317.nxml--Gene

Paper: PMC4846067
